Paper: PMC10916264
Source: Rummagene, which extracts columns of genes from supplementary tables. Genes are given as human symbols even where the study used another organism, and not in the table's order.

Column: 12967_2024_4973_MOESM1_ESM.xlsx-suppl_table_S1-Supplementary_Table_S1_122_unique_genes_included_in_multiplex_qRT-PCR_arrays
Genes (120): RAB27A, GZMA, NOS2, PVRIG, LAMA3, CXCR2, TNFSF4, CD163, IL6R, IL23R, NT5E, CXCR4, PTGER2, IFNA1, CD8A, IL17A, CR2, CTLA4, CD74, CD274, IL1B, LYZ, CSF1, PTGER1, CXCL8, IL10RB, TNFRSF18, TLR4, CXCL5, VEGFA, UCP2, RIGI, CSF3, TNF, TIGIT, ARG1, CXCL13, B2M, ITGAL, CXCL9, CSF1R, CXCR5, LGALS9, TNFRSF9, IFNG, IL27, ITGAE, TNFRSF4, IL18, IL12A, VSIR, CD84, CEACAM8, TBX21, IL12B, P2RX1, IL4, IL2, IDO1, TOX, VTCN1, LAG3, ADORA2A, PTGER3, IL15, HLA-DRA, GATA3, PTGS1, IL1A, KLRG1, CD5L, CXCL10, CXCL2, CD70, CD4, IL10, PRDM1, TGFB1, BCL6, ENTPD1, EOMES, PTGS2, ICOS, PRF1, CCL5, RORC, CD79A, IL21, TCF7, IL6, ICOSLG, EGR2, CXCR1, CXCL1, EBI3, IL22, HNF1A, CSF2, GZMB, PTGER4, HAVCR2, FOXP3, STAT1, IL22RA2, PTPRCAP, CD276, SOCS1, NCR1, TLR3, GNLY, PDCD1, IL10RA, IL23A, IL32, IL13, SOCS3, CCR7, DACT1, IL17RC, CD27
